Paper: PMC12830896 (part 2 of 6)
Gene lists read by software from the paper's tables and supplementary files (Rummagene). Names were converted to human gene symbols, whatever the organism studied; row order is not kept.

Column: 41467_2025_67635_MOESM5_ESM.xlsx-Figure_3N_left-Unnamed_0
Genes (2438): CPNE8 UBE2E3 TLE1 NEO1 DST NECTIN3 RLF ZNF236 AFF3 RPL34 AP2S1 PTOV1 ATP5IF1 C12orf57 CNTNAP5 PICALM UBE3D MTSS1 RARS2 FOXJ3 VAT1 DDT TTC7B TRIM33 HDLBP MAP3K2 POLDIP2 TMEM33 CNOT10 NFASC TMEM196 SGSM1 UQCC2 MIA2 CDKN1C ARHGAP32 TMEM208 CUL2 ERP44 AGBL4 TBC1D22A AGTPBP1 OSBPL9 ANKRD44 PRICKLE1 ABCA5 ETFDH C14orf132 PPP2CB MT-ND4 AURKAIP1 RBM14-RBM4 APBB2 TSPAN14 ZNF358 CHD9 RPS16 DOCK10 TRIO STK4 MCFD2 RABAC1 AGO2 DENND4C GUCY1A2 CACNA1B STAG2 BAD RPS25 POLK MPC1 LAMTOR1 TPCN1 RPL12 PRDX1 DOCK5 FOCAD SPINT1 KRT18 OSBPL8 ANXA4 BICD1 CAPRIN2 FOXN2 LRIG1 DCAF13 SPIRE1 BLTP3A MAP2K5 SNX13 RNASEK ATF7IP NOP53 TFF3 PKM ORC4 PLPPR2 EIF4G1 SVIL SENP5 DHX32 SRSF11 RASGRF1 TRAM1 HSP90AA1 FAF1 PSMB1 PRELID1 SUPT5H ZNF395 MBD5 UBR3 RPL35 IDI1 TSHZ2 RPL32 MAPK8IP2 MCPH1 MAGED2 SUZ12 HIBADH AGPAT1 B3GALNT2 RFX7 ANKS1B NEBL YIPF3 METTL26 UIMC1 PSMB3 ACVR1 ST8SIA3 POLR2I TSPEAR EPS8L2 OTUB1 SLC2A13 PGLS MOB1B CDK12 SV2A PSPC1 PDAP1 IQSEC1 RPL27A RYR1 MRPL21 LRP6 KRT8 SUPT20H SLC9D1 GPX4 SHLD2 ACAP3 ROR1 CCM2 FNBP4 PPP4C SERPINA1 ARHGAP12 RMDN1 SOX5 CD36 CLASRP PGR EPCAM GRK5 CRELD2 ST6GALNAC3 CBLN1 APBB1 KCTD12 WDR59 HS6ST3 SEC61B GAPDH S100A11 EPS15L1 CLSTN3 PSENEN PPP1R9A RIMS1 RPS15A CD99L2 TMEM123 SOS2 POLR2L CSRP1 TMED7 PIK3C2B ZNF503 PSMB5 TRAPPC1 CEP85L PLCE1 CAPN7 H1-0 RPL7A ZMYND8 SLC16A12 PTPN9 CTNND2 ZEB1 HIGD1A ACADM HIBCH FOXK1 CD2AP NAPA ZMIZ1 TLK1 MT1G PSMB7 CREBL2 GDI1 ITPR1 UQCR10 ZNF407 RPL27 PDE5A MED27 TNR HS3ST5 TTN CAMK2N1 TOMM7 RALGPS1 CADM1 CRTC3 USP40 ATRNL1 PDLIM5 DIS3L2 MAU2 VCP A1CF SORCS1 ARF1 IFI6 PPDPF XKR6 MRPS21 TIAM1 DNAAF9 REEP3 SVIP TBC1D1 LSAMP DIP2B SIPA1L1 RPLP2 DLG5 KIF1B MSRA SNRPD2 RAPGEF4 PFKFB2 ATE1 PIK3C2A USP24 MAP7 GSTA4 LRMDA LIPA ARMH4 FTH1 PDIA3 CLU LYPLAL1 ATP5MC2 FKBP1A CLTC HSPB1 SAMD12 EIF4G3 PLXNC1 CARMIL1 MLLT11 ADCY2 H3-3B STRN3 ZNF251 NPDC1 ZNF780B DGKG RPS18 SSBP2 SGCE ADAM10 PTMA SHOC2 LCLAT1 BEX2 SLC22A17 EIF4EBP1 MAP1LC3A TBC1D15 ERGIC3 CPLX2 SDF2L1 CDC50A SCMH1 TRAPPC9 NR6A1 NHSL1 RPS7 DOCK6 C11orf98 PPM1E GBF1 TPST1 RCAN2 TRIM28 PTK2 COX10 HADHB TIMM8B COX7A2 PHF20 SOS1 SFSWAP PDK3 SPINK1 MT-ATP8 RAD17 PIBF1 ATF4 IBTK MAP1A SELENOW SNX14 STK33 SH3D19 MGAT5 ITGA1 MIEN1 ERC1 RC3H1 TCAIM NDUFAF6 COG6 SPOCK3 VKORC1 EP400 DNAJC6 MIER1 MAZ SIPA1L3 STT3A ADAMTS2 CHRNA3 PDZD8 DYNLL1 CENATAC ERCC6L2 ERCC1 ZNF518A RPL3 BRD10 NDUFA6 SESTD1 WDR20 ATP8A1 EXOC4 OSBPL6 UBE2E1 MT1E PRPF40A ST18 QRICH1 RPS3 SNAP91 N4BP1 BRINP1 MT-ND6 DNM2 PGD SORT1 RAPGEF6 ANKHD1 PPIA FMN1 POLR2F STMN2 NDUFS7 ECEL1 VPS54 ATP2B1 CRHR2 BEX3 CPD RPL5 TECPR1 LPIN2 TAF10 EXOC6B CACNA2D3 VPS13D PSMA1 MAGT1 CHGB TTC14 NUMB PHPT1 COX8A YAF2 JAK2 SNRPB AK1 PSMC6 PRKRIP1 MT-CO3 OFD1 NEFM ATP2C1 PSMC5 NEDD8 SGMS1 FBXL4 CTNNBL1 EEF1A2 ATP13A3 ABHD18 USP9Y DOP1B FEV RPL26 KIAA1328 MRPL51 CLCN5 PELI2 KDM4C RPL30 EPS15 MYDGF SUMF1 TMEM106B INS ASPH TCEAL4 TYW1 VWA5B2 MAPK4 SMG1 FYN TMEM200A ROBO2 GOLGB1 CHFR NCOA6 GRAMD2B DOCK9 DLGAP4 MRPL20 MRPS18B RAI2 RPL19 SIK3 INTS6 DYNLRB1 ABCA7 GAST PAPSS2 RPL21 FIS1 SCARB1 SLC25A16 CDK5R2 HECW1 SPOPL MED12L JAZF1 FMNL2 ELF1 RPS14 CNIH1 CCDC88A PSD3 FIBP VAV2 DCXR PCBP2 PSMD8 CNNM2 PARM1 ETV6 COBL ZDHHC14 CAMK2D ATP6V0B COX17 ANKRD26 RBM47 MRPS34 ZRANB3 NKAIN3 ALKBH5 STARD10 HNF4G MT-CYB PVR GDAP1 UMAD1 RPS20 PKN2 GCNT2 ERBB3 CERS4 DCTN2 GAP43 CAMK1D COX14 RPL8 LSM7 STXBP4 NCOA3 MIF SPG7 LAMTOR5 ARHGEF10L ATP5MC3 RPL28 CTDNEP1 TTC28 CNIH2 DENND4A CERS6 MCC HECTD1 SAT1 CFC1 HIPK3 COXFA4 NDUFB7 GLRX3 ATP8B1 UQCRQ CACNA2D2 GABARAPL2 FNIP2 BOD1L1 H1-2 RBM34 DPP6 FAM120B MVB12B MKLN1 PLCL2 PJA2 RASA1 EIF3G SMYD2 EXOC5 EML5 ARRB1 TASOR ACADSB CREB3L2 ZBTB20 CHKA EDARADD CPT1A CRACD RAB28 VPS13B ADAMTS5 PARK7 FBXW8 SSR2 KANK1 C2orf42 VAV3 CACNB2 HEATR5B JTB VPS50 PBXIP1 TRPM7 SOD1 APEH DSCAML1 SMARCA1 DUSP23 NDUFC2-KCTD14 ACSL3 SHPRH PTPRN2 COBLL1 FAM20A TENM3 SLC60A2 ATP5ME ASH1L PGAP1 SDCBP IGDCC3 WDR25 PITPNC1 ZC3H14 TDP2 FBXO11 HRAS PCSK1N KDM4B MYO16 ACAD10 SLC39A11 UCHL1 ANK3 EMB TMEM98 MCM3AP LYPLA1 ANKRD12 CDC27 TMEM9 UNC80 GALNT18 ROCK1 BICRAL DZIP3 RTL8C CDON STAT1 LMBR1 SNX7 CCSER1 IL6R REPS1 ATP9A TMEM181 TAGLN2 RBM6 JAKMIP2 TRRAP SPINT2 NDUFS8 ABTB3 VKORC1L1 COG5 HSBP1 UBA52 DAAM1 CDC14B PGP PLCB1 YEATS2 VAMP2 TPI1 RPL10 GPX3 PEX5L VEZT ACACB NEDD4L NHS DTNB HLA-A CNTN4 LRBA ARFIP1 RPSA CUL4B ANPEP TM9SF2 NEFL RBM33 VPS8 NDUFA13 STARD13 SERF2 MAPK10 ZNF195 UBE2S PCBD1 PPP1R17 MROH1 GAREM1 MGST1 SLC25A13 GCNT1 SSNA1 ANKRD13C RIMBP2 MRPL41 PPP1R21 KIAA1671 ENPP1 ARL5A MYO5B EPM2AIP1 ARHGEF7 RAP1GAP2 TENM2 SMAD9 PRSS23 SQLE SH3YL1 PLXDC2 LSM4 ROMO1 SCAND1 PCNX2 GPR137B YIF1A PPP1CA FBXL20 KCNB2 CNPY2 TSGA10 HMGA1 CSTB MT-ND3 ADAMTSL1 MRPL52 ULK4 COA4 ZFYVE16 LMO1 PTPRM TBC1D4 TOP6BL SH3GL2 DGCR6L CBR1 RICTOR UBE2E2 ECHDC1 NEXMIF TLK2 DACH2 AP3S1 SANBR ATP5F1D CACNA2D1 MPHOSPH9 KAT6B KCNK13 PAFAH1B3 PRICKLE2 MYO10 TRMT112 ITFG1 CASTOR2 SC5D CCDC124 SLC23A2 BLTP3B YBX1 RPS6KB1 ACER3 ST6GAL1 PDE10A MYCBP2 BRWD1 COL5A2 KMT5B C1orf122 SLF2 CCDC7 ELAPOR2 LDB3 RPL14 SCAMP1 SEMA5A PDSS2 RBM5 ANO10 CSNK2B AHSA1 ABCD3 JUP ARMH1 ETFRF1 ATP5MC1 DCAF8 ATR CKMT1A H2AC25 RPRD2 RAPGEF5 ZNF346 HMBOX1 ERGIC2 MRPL55 REEP2 TIMP1 OLA1 TUBB4B ERO1B HERC4 FUCA2 LY6E PARVB PDE3B RNF216 CDK19 NPTN GTF3C6 SUGP2 BCL2L1 STK39 KRT19 MOSMO HOOK2 EPN1 SCYL2 MTUS2 MLYCD PALM2AKAP2 ARL17B TTC3 ABTB2 RPS27A ISCU NR3C2 D2HGDH SCLT1 INVS MZT2B ARF3 RPAP2 GHR TMEM236 EXOSC6 P4HTM PROX1 STOML2 TBC1D8 NEGR1 KCNK1 PODXL2 SACM1L ARHGAP6 RSRP1 ARID4B MCU CST3 ATP6V0E2 RNASEH2C IMMP1L TMEM164 INPP4A PHLDB2 GARRE1 DHX15 COMMD10 FAM171B CASR SECISBP2L SMC2 MBNL1 SFMBT2 ANKFY1 HSDL2 TUT7 COX7C MET PRKD1 CCAR1 SLCO1A2 FTCD UVRAG SLC8A1 GNAT3 DCTN1 NKTR MMP16 APBA1 EFNA5 HLCS MAPK8 PDE4B COPB1 FSD1L KLHL2 SCAPER KIF5B EEF2 BRD2 NDUFA1 FCHSD1 KMT2D TMTC1 ZNF593 PDE4D KSR2 SUCLA2 RBFOX1 TLN2 COPE IDS LGALS3BP GRB14 KCNMB2 COA3 CHM VTI1A ZBTB38 ABCA3 CTNND1 FOXP1 NDUFB8 ARHGEF28 NRCAM EML6 MAML3 ATP2B4 MON2 SPOCK1 AKAP8L CCSER2 NME1 ABL1 PCDH20 DNMT3A SLC30A9 MYL6B PHTF1 DYNLT1 RPL7L1 ATP5F1A NPC2 CBX6 CMTM6 TXNL4A TVP23C-CDRT4 POLD4 MARK1 NFAT5 CERT1 HSD17B12 RCOR1 RNF111 CSGALNACT1 PFN1 EPB41L5 BSN PIP4P2 CALU TMED5 NFATC3 RPL35A PEAK1 FBXO10 PTMS ROBO1 NOSIP PCNX1 HNRNPD REV3L SDK1 SLC30A8 CELF1 GRIP1 STMN1 USP12 APOC3 ALG5 TRIP12 HNRNPAB GAS2L3 CRTAC1 CREBBP ADGRG4 TASP1 TNS3 DRAP1 SRSF9 BTBD7 UBE2M OAZ1 SURF1 TOLLIP SETX USP8 UBE2V2 GCG MAGI1 C2CD5 ELAPOR1 CPE RPL36A TARBP1 DROSHA AEBP2 DHRS7 TM7SF2 NLGN4Y ANK2 MZT2A SMIM8 GLYR1 PKIB ACYP2 MECP2 LPAR1 GBE1 SF3B5 FIP1L1 FAF2 CXCL14 OOEP RAB1B CHRM3 TOM1L1 COPS9 ELP4 CRK GTF3C1 FNBP1 CIAO2B PUM2 GULP1 MACF1 RPLP1 STAU2 DYNLL2 MCUB AMD1 PCCA R3HDM1 ZMYND11 TMEM131 EIF3K SBF2 NHP2 RIMS2 MAN2A1 RNF38 NDUFV2 DNAJC10 GPC3 ZSWIM5 KCNMA1 UFL1 NDRG1 PDCD10 ATAD1 PSME2 FSIP2 TMEM135 RABL6 VCL KLHL20 GLS HECTD4 ACBD6 MAP2K4 ATP5MJ EP300 BIRC6 BLVRB RAB3GAP2 NSD2 ECPAS ANKH NVL TAB2 SORBS2 CADPS RPL37A TTC17 PRMT1 GABBR2 STXBP5L YPEL3 SAMSN1 PRDX2 GLCCI1 BACH1 SEC23A TRIM24 CLTA GPS1 SRGAP3 ERO1A SNU13 ATP6V0E1 TRANK1 GNA11 HS3ST4 MYRF MGST3 PPL C2CD4B BCAM PTPN3 ENTREP2 CDHR3 EFR3A KCNH7 CDIN1 COL27A1 NKX2-2 RPL13 SST TSR3 ATP2A3 SPRED2 TMX1 SDCCAG8 LMO2 RBMX EPB41L3 SCAMP5 MYO9A PPP1R1A FGF12 LDHB SEC14L5 PDZD2 LARP4 TNKS2 ERBB4 HSP90AB1 NDUFB11 STX8 HDAC4 CDRT4 ARF4 SDAD1 OPCML KLF12 CKB VTN LPP OXR1 ASXL1 NDUFB9 SIVA1 CTBP2 ZDHHC17 ABLIM1 HCN1 RPL18A TNFRSF21 EHMT1 PKD2 CD24 NKAIN2 POLR2E RPS6 GRIA3 ATP5PF H2AJ TRAPPC8 NOL4 MARCKS HSPA8 CHCHD10 GUK1 TP53INP1 ABCC5 SLC35G2 TM9SF4 RAC1 BBLN ACSL4 TAF1D ATXN7L3B PARP1 SV2B RPL37 RPTOR CABIN1 VPS53 SERPINI1 MAMLD1 KLHL22 TXNDC11 CBR4 RPL11 ESRRG HACD3 PPIP5K2 CHCHD2 PRR16 APPBP2 PCP4 ARNT2 CDK8 RPL7 PTPRN FOXP2 SYNE1 GPATCH2 DTNBP1 EHBP1 RPL39 ITGB1 MT-ND5 RSPRY1 RB1 GNAO1 SRCIN1 SLC25A33 ANO4 PTGES2 TIPARP MAP4K5 PI4KA PRH1 TMSB10 CD59 NRXN1 SASH1 MEIS2 TBCK TRIP11 R3HDM2 UBE2D3 RAPGEF2 CD164 ZNF33A SNX4 RNF167 PCLO PAX6 RPS6KA2 PPP1R12B CCPG1 PRPSAP2 TCEAL2 EXOC7 UCP2 GALNT13 WSB1 LHFPL4 DPP4 ARHGAP24 SMCHD1 MRPL12 MSH3 PCDHA1 H1-10 PNISR PLPPR1 TMEM178B ZFYVE9 BTRC RPS28 WDR37 SNED1 AGAP1 RNF4 CAPZA2 ACVR1C BTBD9 UQCRFS1 SLC30A7 KALRN ABCC1 CHIC1 SUSD4 TAOK3 EPHX1 TUBB2B SPTSSB MIA3 TRA2A KCNH1 FASTKD1 GLIS3 FGD4 GPC6 STUB1 BMPR1A MEMO1 RAP1GDS1 ANKRD6 RGL3 ESYT2 ANAPC11 ASCC3 GIT2 RPS19 PHF20L1 BRK1 PATJ RAB11B LAMB1 MRPL40 DKK3 IQGAP1 CD82 FUNDC2 SENP7 ATP5MF MBOAT2 COPS2 CD46 EML4 AKAP11 RPS6KC1 KRT10 AP2M1 NRXN3 KLHDC2 TIMM17B KPNB1 CSNK1E TRPC4 KIF12 MAGI2 PLCL1 ACAT2 STXBP5 IMPA2 RGS6 CPEB3 CDR2 NTNG2 MICOS13 ARX SCP2 SLC25A24 RACK1 UNC5C CRYBA2 DGKB CACNA1A STIM2 PSAP TMEFF2 UTRN PKD1 ARL2 PBX3 WRN PLCXD3 YWHAE ZNF462 ENO2 COX6C PRKG1 RNF115 TXNDC16 BTAF1 BRWD3 TMEM132D SIM1 URGCP-MRPS24 RPS3A TRPS1 ACACA USP4 ZMPSTE24 COX4I1 MEAK7 STAC FDPS SELENOH FAT3 MIB1 API5 SLC49A4 SYT14 ACTB GIGYF2 TECR HDAC9 NDUFB2 GTF2IRD1 RNF7 PDIA5 TNKS SEMA3C RAPGEF1 PSMA7 ARMCX5-GPRASP2 SEC24A CHMP2B GOLT1A RBP1 ANKRD10 RAB6B RPS27 EEF1G GSK3B MAPK3 GABARAP PCDH10 KIAA0319L WWP2 CUX1 RAB29 TERF1 FAAH2 CAT OTUD7A ARFGEF2 TP53I11 RPL6 UBR4 CSPP1 DOCK1 CELF2 PIKFYVE CBFA2T2 ALG11 MEF2A SEC63 NME1-NME2 LARP1B CTPS2 NXN DCTN3 VEGFB SEMA6A TULP4 CEP112 AFF1 ATP9B RBM26 C2CD4A CCT3 ACAA1 PAM NRXN2 SAMD4A RPS15 EIF2AK2 ZFC3H1 PFDN2 BICDL1 CACNA1E ARFGEF3 VWA8 EEA1 USO1 ABHD3 ANKRD36 FRY RAP1A SET ITSN2 KAT2B REV1 CCNC STC1 RAPH1 COX5B CDKAL1 SEMA3A CAMKMT ARHGAP5 SMAD2 NENF DAGLB RORA ZC3H7A WDR44 ATOSA LAMTOR4 GPC5 LRCH3 MTREX TYW1B RAB11FIP3 SCFD2 MSRB2 DNM1L PRKCE RPL36 KCNK16 ATRN RPLP0 TERF2IP COLQ PTPRT NFKB1 UBE3A SLC7A2 APPL2 GALK2 CADPS2 MANBA ATG4B NPAS3 CFAP20DC PRKCA ITPR2 RFX6 SENP6 BASP1 SLAIN2 GSTA1 KCNH6 PRKAG2 BANF1 BLTP1 MAPK8IP3 UBC AGT PNPLA7 AHCYL1 NOP10 ZNF654 DOCK4 PHB1 PDE8A NAA15 NONO TMCC1 SNRPC TUBB PPARA MT-ND4L CDH4 CCNL2 DYM XRN1 HLA-C AKIRIN1 UTY FAM168A SRSF4 DOP1A CASK ZNF721 MRPL28 MICAL3 NPHS1 EIF6 DPH6 TMSB4X ATM TRIM23 PFDN5 TEX2 HIVEP3 CHMP2A LRPPRC ACTG1 VPS13A TSPAN9 SSU72 SSTR2 UQCR11 FIGN ATP11A FUS STX12 PRUNE2 MT-CO2 PDS5A ELAVL4 RNGTT TMTC2 RPL18 PPP6R3 SREBF1 SCOC DPP10 MED13L AACS FBXO28 UNC79 RTN4RL1 TIMM13 SLC6A2 MORF4L1 CXXC5 STOX2 MAPRE3 OTULINL PTAR1 UBB TSTD1 RPS23 PITPNM2 RFX3 RPL38 FRMPD4 CD81 ELAVL2 CPSF2 EPC1 MRPL17 SEC31A SLC25A39 PAPSS1 LHFPL6 NME3 DLK1 HEPACAM2 HYCC1 MTMR3 PGCKA1 ELOVL6 CIRBP MGA TTC39C LDAH METRN SLC25A46 NHERF1 UBR2 RPS21 UNC13B ARID5B CTTNBP2 TRAPPC2L WDR33 SEPTIN9 RNF130 RAB10 IPO7 GRIK2 CFL1 WDR7 EIF4A1 PLPPR4 AP3D1 FAR1 BEX1 NT5C2 TMOD1 MYO6 CDC42SE2 LSM1 NDUFV3 HIF1A DCC U2SURP SLC6A6 RPL17 KDM2A FBXL5 MT-CO1 DIP2C RPL9 TET2 ZMYM4 USP48 TRAF3 COMMD6 ISL1 APRT CLEC16A N4BP2L2 CEP126 ISG15 COA8 TBC1D19 USP47 FARS2 GMDS DLST ZNF451 BIVM-ERCC5 KATNBL1 FBL ALKBH7 SLC44A5 RTN4 DCAF6 PRDX5 WTAP MDH2 FYTTD1 KANSL1 CHD4 FASN XYLT1 MTMR7 ITM2C EDF1 HCFC1R1 PCGF5 CHD7 TRAPPC12 RPS10 SAMD5 TPR RPL4 NEK1 NEK7 CACNA1C SEC24D COL26A1 POLR2J TLCD4 RUNX1T1 MLXIPL PCM1 DCAF16 SCD ACTR3 PPP3CA RBX1 INA CXCR4 FAM13B SNX29 MGAT4A NIPBL MBD2 USP32 CTIF POLR1D CDK13 SF3B2 USP15 ADCY9 TSPAN5 C1GALT1 CMTM8 HERC2 PRKD3 PARD3 RPL15 GCK SPAG16 TMEM245 STIM1 PDK4 S100PBP ZRANB2 COX5A ATP6V1F TCF12 THSD7A MANF BDP1 LMAN1 MAN1A2 FTO CLIP4 SCG2 GRIA4 ALB SLC35F4 SS18 SSR4 SMIM29 MRTFA LAMP2 ATOX1 CALY MRPL34 TBC1D32 YLPM1 ZBTB16 SNTG1 USP10 H3-3A TNRC6C ASXL2 SYT1 APOA2 SERINC2 CDK5RAP1 SNX17 MCTP2 BUD31 NINL PRKACB ASB3 KRR1 DMXL2 FBXL15 LRP1B SMC5 SLC25A29 PHF21A PRKACA HNRNPA1 CACNA1D FGF13 NDUFAF8 RAB3GAP1 ALS2 TPTEP2-CSNK1E ATAD2B RABGAP1 NLRP1 TNRC6B NDUFAF3 SCRN1 SLC24A3 DIP2A SIPA1L2 CHIC2 ST3GAL2 LDB2 MRPL53 AVL9 UBE4A CUL4A CANX ARHGEF11 NAXE EXOC2 EDEM3 SCAF8 STAG1 SP3 TMEM132B NFATC4 SLC35F3 BLOC1S1 SLC44A1 GYG1 NLK PLD3 COQ8A NSD1 TMEM132A BABAM2 TANK PPP4R3A BCAR3 TRNP1 TOX CDC42BPA RPL22 VPS28 AGPAT5 EIF5A CHST9 SEM1 COA1 AKT3 GNAI1 RABEP1 SKIC3 PSMD2 RPS6KA3 PCNT PGAM1 SLC43A2 SETBP1 EPC2 FXR1 A1BG ADK HECW2 VPS13C NDUFS6 RBAK-RBAKDN MLLT10 NICOL1 RGS17 IGF1R USP33 SUMO3 ASAP1 SPIDR KIAA1549 NBEA USF2 GC NDUFS5 RGS9 PSMD7 TCERG1 ABCG1 KCTD3 FSTL5 LINGO2 TUBA1A EML2 USP34 KCTD8 RPS2 FBXO17 ME2 MBTD1 RABGAP1L ADCY1 FRS2 NUFIP2 FAM135A TTC8 PRKN XPO1 SRP14 RUNDC3A HNRNPH1 KIAA0232 PTPN4 SPECC1L ETNK1 UQCRH INSM1 ENTPD3 TP53BP2 MGRN1 GPR158 SAMD3 MYH14 CEP350 KCNH5 DARS1 CBFB TCF20 AHCYL2 BAX ADNP AGO3 DIAPH2 PPP1CB BBS9 FHOD3 NDUFS3 AFDN ATP5F1B ARHGDIA STIP1 CDH2 POLR2J3 CCDC28B BSG TM9SF3 ELOB MACROH2A1 RPS10-NUDT3 KSR1 CALB2 NDUFV1 CALM3 BPTF LRP5 IGFBP3 BMP2K TAF3 KIF5C NDST1 TRMT11 MAN1A1 AMBP MEA1 RANBP1 MRTFB ATP6V0D1 RGS7 DAPK1 DMXL1 LNPEP TPD52 HINT2 GPBP1 KRTCAP2 GALNT1 MICU2 EYS RPS17 SPAST CLCN3 TALDO1 RNF128 ZHX3 ABCC8 CNTN1 MFSD6 POLD2 RPL31 ABCC6 TTC19 RPL17-C18orf32 CLCN4 RPS29 STAT5B NACA DENND1A PIK3R3 FGF14 KLHL29 DDC ALCAM SMIM35 XBP1 SCFD1 NME4 AGPAT3 HACD2 DNAH14 ARAP1 CCDC88C NT5DC1 CAPZA1 DNAJB1 SYNJ2 NDUFA3 TAOK1 VLDLR CDH18 ATG10 TMOD3 LYST ARL15 PLCB4 HIRA ARHGAP26 ZNF254 TMEM266 NDUFA2 EEF1B2 LATS1 ANKS1A BRI3 OPA1 ARID2 SLC35F5 ECHS1 RO60 DPP8 PCBP1 FBXL17 ARFGEF1 LUC7L TBCA REX1BD NARS2 RNF220 QSOX1 PSMB6 SRPK2 MTCH1 LOXL4 SOX4 RAB27A SGCD CLASP1 EYA3 PPP6R2 PBRM1 MRPL14 TMEM59L DNAJC12 HSPBP1 UBTD2 ELMO1 SDHD EPN2 HDGF SNRPD3 GRIK1 NCOR1 DCAF5 LRCH1 WDFY3 NAV3 TOX3 FAU PPA2 AP3B1 PPP2R1A HERPUD2 EBF1 STK10 SLC36A4 ARID1B HS6ST2 DNAJB9 GLG1 AKAP9 PIN1 UBA6 TUBA1B RPS4Y1 ATF7IP2 PAPPA2 TLE5 ENOX1 TMEM256 SHTN1 DSP GPHN LIMA1 FOXK2 PPP2R2B CLGN ERBIN BRAF CACNA1H ZNF710 SYNRG RPL36AL RIF1 ARIH1 MAP2K2 MRPL1 STRBP GADD45GIP1 TASOR2 CRADD DYRK1A WDR26 EIF1AY ENO1 CCNH PMVK SPECC1 PHTF2 SNX25 SUCLG2 HNF4A MAB21L4 NUP210 MRPL27 TOGARAM1 ZMYM2 TBL1XR1 PIK3C3 PSMB4 SUCO TXNRD1 SGPL1 MT1F ZZEF1 SLC7A8 RPL13A LMO7 PHF3 SMDT1 GPD2 FAM174C MAPKAPK2 SEC24B NDUFA7 GLUD1 PACS1 OPHN1 ARHGEF12 HS2ST1 ATRX VPS45 PDZK1 FNDC3A PCDH7 RALYL EMC10 PPP4R3B FAM50A ZNF644 TPGS1 CLTB KDM3B RPL23 AKAP13 SUPT4H1 UHMK1 UBR1 RTL8A MT2A ANKRD7 C1QL1 SSR1 PRORP CRTC1 JMJD1C CCNI SIDT2 RB1CC1 FBXL2 HGSNAT ZNF292 CAPN2 MCRIP2 DNAJC13 GOLM2 SCRN3 STXBP1 ECH1 ADGRV1 MYO3A DRC8 LAMC1 ATP6AP2 ZNF703 DSCAM SHISA5 AK3 ATXN10 FDFT1 UGGT2 UBR5 ANO6 DACH1 LRRC1 PIAS2 WDR70 RPL41 SH3BGRL TPM1 PHYHIPL ESCO1 CTSZ RPL23A QPCT SUPT3H HERC1 STT3B ARMC8 ATF6 SCN7A FAM193A CLTCL1 DNAJC3 RPL29 SPPL2A RPH3AL KCNJ6 GLCE VIM ISOC2 PALLD CD302 ARPC1A BCAS3 PINK1 KPNA5 TMA7 RIN2 GAMT IFI27L2 NETO1 JUND SOX13 ZCCHC7 JUN RPS9 PLPPR5 PEG10 FARP2 PKP2 SEC22A MT-ND2 MT-ATP6 NME7 PHACTR2 WWOX SNX1 CAPNS1 PDE9A MFSD1 ZNF609 TMEM131L VPS36 CLOCK SLC38A4 B2M TMBIM6 QPRT SETD2 ZNF431 ZNF638 RELCH CPLANE1 LRFN2 C19orf53 KAT6A RAB5A LARGE1 LDLRAD3 TET3 SPTBN2 ZNF44 HOOK1 CUTA GOLM1 FKBP8 JPT1 ZFAND3 FBXO34 PIAS1 VPS37A DAB1 ZNF516 LMBRD1 ABCA1 UBXN1 SEMA5B INS-IGF2 RPS26 REEP1 RDH11 EIF1 SMOC1 DLD SLC20A2 RPS11 AKR1A1 SSH1 WAPL PCSK7 EIF2B3 MARCKSL1 MAP1B PTPRK CDH1 DOK6 SLIRP TUBA4A ANKRD36C GCLC SMURF1 MYEF2 IAPP NF1 CRH COP1 AIG1 TMEM141 RAI1 RPS8 FUT8 RNF187 SEL1L NDUFB4 ATXN2 SMYD3 GRIN2A SMG6 NCOA2 PLXNA2 ARMH3 DOCK3 RNF181 IGF2BP3 MRPL57 CDH12 TJP1 FAAP20 SCN8A BAZ2B ZSWIM8 DNAJB14 SH3KBP1 PPM1H SPATS2L CHD1 MAGI3 ITSN1 NDUFB10 KIF1A OXTR MCF2L ENOSF1 BNIP3L GOLGA4 RYR2 PPIB MRPS26 SIL1 ARHGAP10 OSBP2 GRB10 GSE1 ZNF608 MT1X TIAM2 NDUFA11 RPS4X APOB EVI5 RETREG2 MLLT3 FHIT NRIP1 CSRNP3 CCDC91 CCT7 KIFC2 MAP3K15 WASHC4 SPG11 UBAP1 MTCH2 TMEM108 EEF1D RPL10A ARB2A TCEAL1 RPL24 ASS1 GSTM3 COX6B1 ATG5 RNF13 RHBDD2 DENND5B GCHFR TBC1D5 ZNHIT1 UROS PNKD ASIC1 RPS24 FRYL ST6GALNAC5 UBAC2 RPS19BP1 GNB2 SLC12A2 UBL5 PHC3 CPNE4 NDUFAB1 GNS ABHD2 ST3GAL5 COX6A1 ATG7 NUDC LRRFIP2 PHIP GIPR DDX24 RALGAPA1 GALNT14 PLEKHG1 CSTPP1 ELOVL5 PCDH11X DCUN1D1 DLG1 GRIN3A HOOK3 LAMTOR2 NCOA1 CDH8 RPS13 NCAM1 NSMCE2 RPS5 RASAL2 CTNNA2 RALGAPB ROCK2 IQGAP2 ETV1 PIK3CB DNAJA1 SSH2
